Paper: PMC7997910
Source: Rummagene, which extracts columns of genes from supplementary tables. Genes are given as human symbols even where the study used another organism, and not in the table's order.

Column: 41467_2021_22130_MOESM4_ESM.xlsx-Fig_S2-Unnamed_0
Genes (11): BMP2, BMP4, BMP6, BMP7, BMPER, BMPR2, G6PC1, GK, IL6, PCK2, SREBF1

Column: 41467_2021_22130_MOESM4_ESM.xlsx-Table_S1-Unnamed_1
Genes (5): BLTP3A, KCNAB2, LDHA, LMNA, NPC1
